Gene lists read by software from the paper's tables and supplementary files (Rummagene). Names were converted to human gene symbols, whatever the organism studied; row order is not kept.

Genes (28): DLX2, EGR2, EMX1, EN1, EN2, FGF8, FOXA1, FOXA2, FOXG1, GATA3, GBX2, HOXA2, HOXB2, HOXB4, HOXB8, HOXB9, LHX6, LMX1A, LMX1B, LRRK2, NR4A2, OTX2, PAX6, PITX3, PRKN, SIX3, TH, ZIC1
Column: pbio.3002760.s021.pdf-0-geneSymbol

Genes (197): ABI2, ABLIM2, ACIN1, ADCY2, ADD2, ADD3, AFDN, AFF4, AGFG1, AKAP12, AKT1S1, ALB, ALX1, AMOTL1, ANKRD17, APPL1, ARHGAP12, ARPP19, ATP2B2, ATXN2L, BAG3, BCAS3, BCL9, CABIN1, CAMK2D, CAMKV, CAMSAP2, CAMSAP3, CBARP, CBX5, CCDC88A, CCP110, CDC42EP4, CDK11B, CEP170B, CHAMP1, CHERP, CLASP2, CNOT12, CREB1, CRMP1, CROCC2, CSNK1D, CTNNB1, CTNND1, DBNL, DCLK1, DCLK2, DCX, DDX60, DLGAP4, DMXL2, DNAJC5, DNM1, DPYSL3, DPYSL5, EFS, EIF4EBP1, EIF4EBP2, EPB41L1, EPB41L2, EPB41L3, EPN2, FAM131B, FAM171A2, FLNC, FOXC2, FRMD4A, GIT2, GPHN, GPM6A, GPRIN3, GRIA1, GTF2I, IRF2BP1, ITSN1, JPT2, KIF26B, KIF4A, LARP1, LARP6, MAP1B, MAP2, MAP7D1, MAPK1, MAPK3, MAPK8, MAPT, MARF1, MEAK7, MIA2, MN1, MPDZ, MSH6, MYO18A, MYO5A, NASP, NCAM1, NCKAP5L, NEDD4L, NES, NFATC4, NOC2L, NPAT, NUCLEOLIN, OBI1, PAK2, PATL1, PBRM1, PCBP1, PDCD4, PDE4B, PDE4D, PDHA1, PHF24, PHF3, PHLDB1, PKP4, PLEC, PLEKHA5, PLEKHA7, PLEKHG2, PML, PNISR, PNKP, PNN, POLR2A, PPP2R5D, PRKDC, PRPH, PSD2, PSD3, PTK2, PUM1, RAI14, RALGAPA1, RALGPS2, RAPGEF2, RASAL2, RFX7, RIMS1, RNF138, RNF214, ROCK1, RPRD2, RTN4, SAFB, SDC2, SEC16A, SEPTIN14, SET, SHANK2, SIK3, SIX3, SLC1A2, SLC43A2, SORBS2, SOX2, SP4, SPEN, SPTBN1, SRRM1, SRRM2, SRSF10, SRSF7, SSRP1, STMN1, STX7, SYMPK, SYNE2, SYNPO, SYT6, SYT9, TBC1D10B, TCEAL3, TCEAL5, TENM3, TIGAR, TLE3, TLK2, TMCC3, TOP2A, TP53BP1, TPPP, TRA2B, TSC22D3, TTYH3, UBA1, UBE2O, UBR4, WDR47, WNK1, WRNIP1, YWHAH, ZC3H18, ZMYND8, ZNF185
Column: pbio.3002760.s022.xlsx-Sheet1-Supplementary_Table_3

Genes (716): AAK1, ABI2, ABL2, ABLIM1, ABLIM2, ACAP3, ACBD3, ACIN1, ADAM22, ADAR, ADCY2, ADD1, ADD2, ADD3, ADGRL3, AFAP1, AFDN, AFF4, AGFG1, AHNAK, AKAP12, AKT1S1, ALX1, AMBRA1, AMER2, AMOT, AMOTL1, ANK2, ANK3, ANKHD1, ANKRD17, ANKRD26, AP3B1, AP3D1, APBB2, APC, APLP1, APPL1, ARAF, ARFGEF2, ARGLU1, ARHGAP12, ARHGAP17, ARHGAP21, ARHGAP32, ARHGAP39, ARHGEF11, ARHGEF12, ARHGEF16, ARHGEF2, ARHGEF7, ARID1B, ARID3A, ARMCX3, ARPP19, ASAP3, ATAT1, ATCAY, ATG13, ATG2B, ATP2B1, ATP2B2, ATRX, ATXN2, ATXN2L, AUTS2, BABAM1, BACH2, BAG3, BAG6, BASP1, BAZ2B, BCAS3, BCKDHA, BCL11A, BCL11B, BCL7C, BCL9, BCL9L, BCR, BIN1, BLTP3A, BMPR2, BRSK1, BRSK2, BRWD1, C1orf226, C2CD2L, C2CD5, CACNA1B, CACNA1E, CACNA1H, CADPS2, CAMK2D, CAMKV, CAMSAP2, CAMSAP3, CANX, CARHSP1, CARMIL1, CASC3, CASK, CASKIN1, CBARP, CBFA2T2, CBX5, CCAR2, CCDC82, CCDC88A, CCDC88C, CCP110, CDC20, CDC42BPB, CDC42EP4, CDK12, CDK16, CDK18, CDK5RAP2, CELSR1, CELSR3, CEP112, CEP131, CEP170, CEP170B, CEP250, CEP295, CEP350, CERS6, CHAMP1, CHCHD6, CHD1, CHD2, CHD7, CHERP, CHMP7, CIC, CIRBP, CLASP1, CLASP2, CLASRP, CLIP2, CNKSR2, CNOT12, CNTNAP2, CPEB2, CPEB3, CRACD, CRMP1, CROCC, CROCC2, CRTC1, CRTC2, CRTC3, CSNK1D, CTDSPL2, CTNNB1, CTNND1, CTNND2, CTR9, DAPK1, DAXX, DBN1, DBNL, DCAF5, DCLK1, DCLK2, DCP2, DCX, DDX17, DDX20, DDX60, DENND1A, DENND2B, DGCR8, DIDO1, DLG5, DLGAP4, DMRT3, DMTN, DMXL2, DNAJC5, DNM1, DOCK4, DOCK6, DOCK7, DPYSL3, DPYSL5, DSP, DVL1, DYNC1LI1, EBF2, ECPAS, EED, EFNB1, EFR3A, EFS, EIF4EBP1, EIF4EBP2, EIF4G2, ELAC2, ELAVL1, ELAVL2, ELAVL4, ELF1, EML4, EMSY, ENSA, EPB41, EPB41L1, EPB41L2, EPB41L3, EPN2, ERC1, ERC2, ESYT2, EXOC7, FAM117A, FAM131B, FAM171A1, FAM171A2, FARP1, FAT3, FBRS, FEZ1, FGF17, FGFR3, FLNC, FNBP1L, FOXC2, FOXO1, FOXP1, FRMD4A, FRMD4B, FRY, FSD1, FSD1L, FUS, GAB1, GAB2, GABBR1, GAP43, GATAD2A, GIPC1, GJA1, GKAP1, GLCCI1, GLI3, GLYR1, GOLGA2, GOLGA4, GPATCH8, GPHN, GPM6A, GPRIN1, GPRIN3, GRIA1, GRIP1, GRM5, GTF2F1, GTF2I, GTF3C1, H2AX, H4C1, HAUS6, HDGFL2, HMGXB4, HNRNPAB, HNRNPK, HNRNPL, HNRNPUL2, HP1BP3, HSPA12B, HTATSF1, HUWE1, IGF2BP1, IGSF9, ILDR2, INA, INPP5E, IQSEC2, IRF2BP1, IRF2BPL, IRS1, ISLR2, ITPRID2, ITSN1, ITSN2, IWS1, JPT2, KANK4, KANSL1, KANSL3, KAZN, KCTD15, KDM2B, KHSRP, KIAA0930, KIDINS220, KIF1C, KIF26B, KIF27, KIF4A, KLC1, KLC4, KNL1, KRT8, L1CAM, L3MBTL2, LARP1, LARP6, LASP1, LMTK2, LRBA, LRCH2, LRRC49, LSM14B, LYST, LZTS1, MACF1, MAGI1, MAP1B, MAP1S, MAP2, MAP3K13, MAP3K7, MAP7D1, MAPK1, MAPK3, MAPK6, MAPK8, MAPK8IP3, MAPKAPK5, MAPT, MARF1, MARK3, MAST1, MATR3, MCF2L, MCM4, MEAK7, MED1, MEF2D, MEIS1, MEPCE, MEX3C, MFF, MIA2, MICALL1, MID1, MIDEAS, MINK1, MLF2, MLLT1, MN1, MPDZ, MSI1, MSL1, MTCL1, MTCL2, MTDH, MTMR7, MYCBP2, MYH10, MYO18A, MYO5A, MYO9B, NACAD, NASP, NBEA, NCAM1, NCCRP1, NCKAP5L, NCOR2, NDE1, NDRG3, NEB, NECAP1, NEDD4L, NES, NFATC4, NHSL3, NIBAN2, NOC2L, NOL4L, NOLC1, NPDC1, NPM1, NR2F1, NRXN2, NUCKS1, NUCLEOLIN, NYAP1, OBI1, ONECUT2, OSBPL11, OSBPL8, OTUD7B, PABIR1, PACS2, PACSIN3, PAG1, PAGR1, PAK2, PALM, PAN3, PARN, PATL1, PAXX, PBX2, PCBP1, PCDH1, PCDHA2, PCIF1, PCM1, PCYT1A, PDCD4, PDE4B, PDE4D, PDE4DIP, PDHA1, PDZD8, PEA15, PGM2L1, PGRMC1, PHACTR4, PHF10, PHF14, PHF21A, PHF24, PHF3, PHF8, PHLDB1, PHLDB3, PI4K2A, PIKFYVE, PIN1, PJA1, PKP4, PLEC, PLEKHA1, PLEKHA4, PLEKHA5, PLEKHA6, PLEKHA7, PLEKHG2, PLIN3, PLXDC2, PML, PNISR, PNKP, PNN, POLDIP3, POLR3C, POU2F2, PPFIA1, PPFIA3, PPP1R12B, PPP1R3F, PPP1R9A, PRKAR1A, PRKAR2A, PRKAR2B, PRKDC, PRPF40A, PRPH, PRR12, PRR3, PRR36, PRRC2C, PSD, PSD2, PSD3, PSRC1, PTBP1, PTK2, PTPRZ1, PTTG2, PUM1, RAB14, RABEP1, RAI14, RALBP1, RALGAPA1, RALGPS2, RAPGEF2, RASAL2, RBL2, RBM12B, RBM15, RC3H1, RCC2, RELCH, REM2, RERE, RFTN1, RFX7, RGS12, RIC8A, RICTOR, RIMS1, RIPOR1, RIPOR2, RNF138, RNF214, RNF25, RNPC3, RPRD2, RPS6KC1, RRAGC, RSRC2, RTN1, RTN4, RUFY3, RUNDC3B, RUNX1T1, SACK1D, SAFB, SAMD14, SAMD4B, SAMHD1, SAP30BP, SCN3A, SCRIB, SDC2, SEC16A, SEPTIN14, SEPTIN9, SET, SETD1B, SETD2, SF3B2, SFSWAP, SGIP1, SH3GL1, SHANK2, SHANK3, SHROOM2, SHROOM3, SIK3, SIN3A, SIPA1L1, SIX3, SLAIN2, SLC1A2, SLC35F1, SLC39A7, SLC43A2, SLC4A4, SLC6A1, SLIRP, SMARCA5, SMC5, SMG1, SMG9, SNX19, SORBS1, SORBS2, SORBS3, SOX11, SOX13, SOX2, SPATA18, SPECC1, SPEN, SPTAN1, SPTBN1, SRCAP, SRCIN1, SRGAP1, SRGAP3, SRPRA, SRRM1, SRRM2, SRRT, SRSF10, SRSF2, SRSF4, SRSF6, SRSF7, SRSF9, SSBP3, SSRP1, STAG2, STK10, STK11IP, STK3, STK32C, STK39, STMN1, STX12, STX1A, STX7, SUB1, SUPT16H, SYBU, SYMPK, SYN1, SYNE2, SYNJ1, SYNM, SYNPO, SYNRG, SYT4, SYT6, SYT9, TAB3, TACC2, TANC1, TANC2, TBC1D10B, TBC1D17, TBC1D4, TBPL1, TBX2, TCEA1, TCEAL3, TCEAL5, TCEAL6, TCF20, TCOF1, TECPR1, TENM1, TENM3, TFAM, THRAP3, TIAM2, TICRR, TJP3, TLE1, TLE3, TLK1, TLK2, TMCC3, TMEM132C, TMEM200A, TMEM63C, TMEM94, TMSB4X, TOP2A, TP53, TP53BP1, TPPP, TRA2A, TRA2B, TRAF4, TRAPPC14, TRERF1, TRIM33, TRIM46, TRIM9, TRIO, TRIP11, TRIP12, TSC22D3, TSC22D4, TTBK1, TTC21A, TTYH3, TUBA1A, TWIST1, UBA1, UBAP2L, UBE2J1, UBR4, UCK2, UNC13B, UNCX, UNG, URI1, USF2, USP24, USP6NL, UVRAG, VANGL2, VAV2, VPS13C, VPS26B, VPS50, WAC, WDCP, WDR20, WDR37, WDR44, WDR47, WDR75, WIPF2, WNK1, WNK2, WRNIP1, WWC2, WWC3, XKR4, XRN2, YAP1, YLPM1, YWHAH, YY1, ZBTB10, ZBTB39, ZC3H18, ZC3H6, ZC3HC1, ZEB2, ZFHX3, ZFP36L1, ZFP36L2, ZMYND8, ZNF185, ZNF318, ZNF592, ZNF608, ZNF609, ZNF638, ZNF687, ZNF852, ZYX
Column: pbio.3002760.s022.xlsx-Sheet1-Unnamed_2

Genes (142): ABLIM2, ADCY2, ADD2, ADD3, AFDN, AGFG1, AKT1S1, ALB, ALX1, AMOTL1, ANKRD17, ARPP19, ATP2B2, ATXN2L, BAG3, BCAS3, BCL9, CABIN1, CAMK2D, CAMKV, CAMSAP2, CCDC88A, CCP110, CDC42EP4, CDK11B, CHGB, CNOT12, CREB1, CRMP1, CSNK1D, CTNND1, DBNL, DCLK1, DCLK2, DCX, DDX60, DNAJC5, DNM1, DPYSL3, DPYSL5, EFS, EIF4EBP1, EIF4EBP2, EPB41L1, EPB41L2, FAM131B, FLNC, FRMD4A, FTO, GATAD2B, GIT2, GPHN, GRIA1, GTF2I, IQCB1, ITSN1, JPT2, KMT2D, LARP1, LARP6, LIMK1, LUC7L2, MAP2, MAP4, MAPK1, MAPK3, MAPT, MARF1, MIA2, MPDZ, MSH6, MYO18A, MYO5A, NCAM1, NCKAP5L, NEDD4L, NES, NFATC4, NOC2L, NPAT, NUMA1, OBI1, PATL1, PBRM1, PCBP1, PDE4B, PDE4D, PHLDB1, PKP4, PLEKHA5, PLEKHG2, PML, PNKP, POLR2A, PPP1R37, PPP2R5D, PPT1, PRKDC, PSD2, PTK2, RABGEF1, RAI1, RAI14, RALGPS2, RASAL2, RFX7, RNF138, RNF214, ROCK1, RPRD2, SAFB, SDC2, SEC16A, SEPTIN14, SET, SHANK2, SIK3, SLC1A2, SLC43A2, SP4, SYMPK, SYNE2, SYNPO, TBR1, TCEAL3, TCEAL5, TENM3, TIGAR, TLE3, TMCC3, TP53BP1, TPPP, TSC22D3, TSLIG2, TTC3, TTYH3, UBE2O, WDTC1, WRNIP1, YWHAH, ZC3H18, ZNF185
Column: pbio.3002760.s022.xlsx-Sheet1-Unnamed_4

Genes (246): ABI2, ACADVL, ACIN1, ADD2, ADD3, AFDN, AFF4, AKAP12, AKAP13, ALB, ALX1, APPL1, ARHGAP12, ASF1A, ATN1, BCAS3, CABIN1, CAMSAP3, CBARP, CBX5, CCSER1, CDCA3, CDK11B, CEP170B, CHAMP1, CHCHD3, CHERP, CLASP2, CLIC6, CLVS1, CMTM4, CNNM3, CNOT12, CORO7, CPT1C, CRABP1, CREB1, CRMP1, CROCC2, CSRP1, CTNNA2, CTNNB1, CTTN, CTTNBP2NL, DCLK1, DCX, DDX60, DENND4A, DIP2B, DLGAP4, DMXL2, DNAJC5, DPYSL5, DVL2, DYNC1LI2, EDNRB, EEF2, EIF3A, EIF4EBP1, EIF4EBP2, EPB41L2, EPB41L3, EPB41L5, EPN2, ERBIN, FAM131B, FAM171A2, FOXC2, FRMD4A, FRYL, GINS2, GIT2, GLE1, GOLGA3, GPHN, GPM6A, GPRIN3, GTF2I, HIRIP3, HMGCS1, HSD17B4, HSP90AA1, ILF3, INCENP, IQSEC1, IRF2BP1, ITSN1, JPT1, KIF26B, KIF4A, LARP1, LARP4, LMNB1, LMNB2, LRP2, MAP1B, MAP2, MAP3K11, MAP7D1, MAPK3, MAPK8, MAPT, MEAK7, MIER1, MN1, MSH6, MYBL2, MYO5A, NASP, NCAM1, NCAPD2, NCAPH, NCBP2L, NEFM, NES, NPAT, NRBP1, NUCLEOLIN, NUDT12, NUP133, NUP50, OSBP, PAK2, PBRM1, PCBP1, PCDHAC2, PDCD4, PDE1C, PDHA1, PDS5B, PHF24, PHF3, PHF6, PKP4, PLEC, PLEKHA7, PLEKHF2, PNISR, PNN, POLR2A, PPFIA2, PPP2R3A, PPP2R5D, PRKDC, PRPH, PSD3, PSMD1, PTK2, PUM1, RABGAP1, RACGAP1, RALGAPA1, RALY, RAPGEF2, RASAL2, RAVER1, RB1, RBMX, RBSN, RFX7, RIMS1, RIMS2, ROCK1, RPS17, RPS6, RTN3, RTN4, RYR1, SACS, SAFB, SAXO6, SCG2, SCLT1, SDC2, SEC16A, SEMA6A, SET, SH2B1, SHANK2, SIX3, SLC12A2, SLC1A2, SLC30A1, SLC43A2, SLC4A7, SORBS2, SOX2, SP4, SPEN, SPTBN1, SQSTM1, SRRM1, SRRM2, SRSF1, SRSF10, SRSF7, SSRP1, STMN1, STX7, SYAP1, SYNE2, SYT6, SYT9, TBC1D10B, TCEAL3, TCEAL5, TIGAR, TJP1, TLE4, TLK2, TMPO, TNIK, TNS1, TOP2A, TOR1AIP1, TP53BP1, TPPP, TRA2B, TRIM24, TRIM28, TRO, TSC1, TTF1, TUBGCP2, UBA1, UBE2O, UBR4, UBXN7, UFD1, WAPL, WASHC2A, WDR47, WDR7, WNK1, WRAP53, WRNIP1, XRCC1, ZC3H18, ZMYM4, ZMYND8, ZNF281, ZNF358, ZNF521, ZNF768, ZRANB2, ZZEF1
Column: pbio.3002760.s022.xlsx-Sheet1-Unnamed_6

Paper: PMC11398655
